Source: Rummagene, which extracts columns of genes from supplementary tables. Genes are given as human symbols even where the study used another organism, and not in the table's order.

Genes (5): LPAR3, LPAR5, LPAR4, LPAR1, LPAR2
Column: ijms-26-07068.nxml-Table_1-Receptor; ijms-26-07068.nxml-Table_2-Receptor

Paper: PMC12346116
